Paper: PMC8750630
Gene lists read by software from the paper's tables and supplementary files (Rummagene). Names were converted to human gene symbols, whatever the organism studied; row order is not kept.

Column: cancers-14-00140.nxml--PROTEIN
Caption: significantly higher than the corresponding TAA (3.11 vs. 10.06 nM; 45.58 vs. 9.85 h) (**Table 2**)  List of TAA and viral-derived paired epitopes predicted as strong/weak bind level (SB/WB) by both NetMHCpan4.1 and NetMHCstabpan1.0 serverA*02:01MDKC1QTNF12A*24:02CAPN7DYRK4
Genes (8): BMP6 PLTP CAPN7 MDK SEMA3A DYRK4 KLC1 ISG15
